Paper: PMC7252305
Gene lists read by software from the paper's tables and supplementary files (Rummagene). Names were converted to human gene symbols, whatever the organism studied; row order is not kept.

Column: fonc-10-00792.nxml--Target
Caption: of lipids and glucose. Preclinical and clinical studies targeting cancer metabolism are summarized in **Table 1**  Developing treatments for targeting cancer metabolismGLS1ASCT2AsnArgA2ARCD73FASNACCMCTIDH2IDH1PDH
Genes (7): SLC1A5, IDH2, PDP1, FASN, IDH1, GLS, NT5E
